Paper: PMC6650054
Source: Rummagene, which extracts columns of genes from supplementary tables. Genes are given as human symbols even where the study used another organism, and not in the table's order.

Column: pone.0213221.s002.csv--METAMATCHED
Caption: were found to have at least one significant predicted target (adjusted p-value < 0.05). **S2 File**  Summary results for 2172 regulators.A spreadsheet that summarises the Metamatched results for 2172 regulators that have at least one significant predicted target (adjusted p-value < 0.1).(CSV)  Click here for additional data file
Genes (2156): E2F4 CYP11B2 SPP2 MSRA WFDC1 USP28 ANKRD46 ZBTB7A RGS16 ZHX2 KIF5B RFTN1 BHMT2 ILF2 TAAR5 ACTA2 GOLGA8A RAPGEF6 MRPL34 ZNF706 GTF2F2 FER EXOC7 SEC24D CITED1 CHRDL1 UTP15 TSPAN5 CCDC83 VARS1 RPS19 ZC3H12B BCL2L12 COX6C TPI1 PCDH1 C6orf62 FCRL2 NNMT SF3B4 C1orf115 NCBP1 ZMYND15 DAP3 CCR4 CTNND1 RIPOR1 PSD3 MED16 SLC6A14 PGBD1 ECE2 TBKBP1 PON1 ALDH1L1 EMC8 SFT2D2 SCN7A TERF2IP RBM8A TUSC2 DCP2 IGFBP3 LCE2D CCDC102A CCNE1 ARHGEF3 EIF2S3 TRAK1 GUCA2A MVD TAFA5 PYGO2 EHD2 SPATA9 EBAG9 NEIL1 CFAP43 ELOF1 TOMM22 FAM151B NLRP14 ATP7A ATP6V0C ZNF579 BOLA2 DCN MRPS21 MLLT11 TMSB4Y CDC42 BANP TMEM65 FST ZDHHC7 ZCCHC9 CENPP UTP4 MUC1 SLC25A2 GPX4 TRADD HOXD10 DYRK1B ICAM3 SLC7A6 ZCCHC10 CFDP1 SF3B5 TIMM44 BICRA EDA2R SRFBP1 ZW10 ARHGEF2 MIXL1 NPDC1 LYNX1 MS4A6A ADAMTS19 ZNF132 CCT3 NPY4R ZBTB10 ALG9 UBE2T STK3 GSE1 PAK2 SYAP1 GABRA1 HP ISOC1 RHOBTB2 ADAM19 KCNMB1 BST2 BOLA1 MCHR1 IPCEF1 CENPU MMP20 LSM11 GOLIM4 TBX10 PABPC1 SLC9A7 NR3C1 RCOR3 GPR4 SETD6 SOX30 APOE MYDGF BORCS6 TSSK3 MLYCD PMF1 KPNA4 CAPN2 CARMIL2 PMVK SLC12A3 IQGAP3 CYSLTR1 MTMR2 ADH1C MAOA MTMR10 LY6G6D FNDC11 ABCF2 TMEM171 HES1 PRPF3 BTBD2 RPL29 NKAIN2 GSTP1 ZNF319 SC5D ARHGEF10 CAPN12 MRPL24 ENC1 DIPK2B VDAC1 TLR4 RCC1L MAP1LC3B XCR1 CALHM1 ZNF691 GPR85 ZEB1 FHOD1 APOC2 ZNF561 TMEM67 PDC PLEKHG2 QDPR DES RASGRF1 PYGM PHLDB3 TPBG IGFBP2 TAF7 ADAMTS15 TYW2 MAN2B2 CYB561A3 MCOLN1 MCMDC2 PCDHB4 PBXIP1 CTCF LUZP4 C11orf98 ASTL MFSD12 OPN3 ICAM4 MAN2A1 RHOU GON4L PLXNB3 CD37 SSR2 BRMS1 RIMS3 CERS2 SHISAL2A ATM KRT8 FSAF1 DHX16 MAL2 MOCS2 ETF1 PIK3CA SNRPD2 ASAP1 BEX2 CERS3 DDIT4L REXO2 MED25 JADE2 HAS3 CWC27 FCRL5 TRPC3 APC SLU7 POLD2 SNAPC4 CHRNA5 TMEM98 SGCZ SLC22A3 FGF8 TXNL4B KCNJ4 ZFP90 CX3CL1 ZCCHC14 RNF139 NLN MTCL2 CHKA TAB3 ZC3H10 SCML1 MADD RNF13 MRPS27 DNHD1 KLHDC4 FBXL17 ENKD1 IFITM1 NEUROG1 CHERP PDGFD CSNK1A1 ZDHHC13 KDELR2 IL17C TRIM36 GPRASP2 CDH1 ADAM23 ARHGEF19 LIN7B UBXN6 CALM3 SFMBT2 FAM78A RIPK3 RABGAP1 STAT1 UBLCP1 HERPUD1 ALKBH1 FUT6 CNOT8 TPD52 PSMB10 HARS1 TEX12 RAB3D CYB5R1 RAB4A MYOD1 CKLF RAB1B PPP3CC RFFL BIN3 CLK2 DIAPH2 ELOA KLHL13 RCSD1 ANKRD45 POLR3GL MYL5 PFDN5 GCSAML PCDH15 PTPN3 LRATD2 NIPA1 VPS25 RPL18 TIPRL AGO2 ATP8B2 ZC3H3 PLK2 EEF2 TNNT2 IST1 IL6R ZBTB43 HMBS LEFTY2 SLFN12 FNDC1 TSC22D3 FCHSD2 POLR3C KLF2 POGZ ZNF555 CSNK2A2 PPWD1 CCNE2 LMO2 CYP2W1 NSD1 SYTL5 KCNA2 CENATAC GRN GKN1 GABARAPL2 ACD CDH15 HSPE1 FXYD7 RAB6A SMYD5 ADH5 FAM167A ZNF653 GNG7 LST1 ATXN10 LAMP3 SRPRA NCEH1 HDAC10 GCC2 PCDHB9 AP2A1 DHODH LRRIQ4 EMC4 SHISAL1 CAPS FBXO25 DHX38 MSL3 RSL1D1 PCYT1A LPIN3 AGGF1 MUCL3 ADAMTSL4 FBXO38 RB1 RBM12B PCDHGA1 NHLRC3 VN1R1 MEF2C HOMER1 SMAD5 MTG2 NPPA CHST5 LIMD1 SPAG16 MAN2B1 TRAPPC6A TPPP ALDH2 ENSA CD79B DAB1 PTCD2 GALT GAPVD1 FOXP3 CEACAM8 ENOX2 PRR5 SULT4A1 ANXA5 MED4 UTP6 IGSF9 CHTF8 AP5B1 NOS2 TNMD MYRIP MYO1D ARMCX4 HHLA1 SLC51B NPIPB15 C1GALT1 GZMA ITCH ELMO3 ANXA13 ATP5MC3 NRBP2 DENND1B MAF1 CFHR5 STIP1 ZNF773 LTB ARHGAP6 ANKRA2 GINS3 EMX1 MPC2 CEACAM21 SENP2 ZNF488 COPS2 TPM4 MRPL22 PIAS3 FBXO31 PRG4 RUBCNL TMOD4 ADAT1 GAB2 ST3GAL2 WNK4 TFDP2 GPC2 DVL3 VANGL2 KLK8 GATAD2B SPOCD1 NUDCD1 PPFIA1 DDX6 SCGB1D2 HSPA5 ZNF596 ATAD2 EPHA7 STK16 CCDC8 KIAA1191 PSMD4 DRC11 CPNE6 WDR41 CRYGB RPS15 RASSF7 HBB MYC MT1X GABRG3 BLOC1S6 CD48 CMTM4 TCOF1 EXOC3L2 LIM2 BCL2L2 SPDL1 RGS14 THEM5 CFD ROBO4 ICMT EPS15L1 RGS7 EGLN1 PHF21B EXT1 PPIG INTS6L ZNF709 PARP10 ARPC1A EPB41L4A ROBO1 GLCE BNIPL UST DMXL1 ATG7 C19orf25 FCGR2A TRIP13 NF1 FZD3 DPY19L3 RNF180 DDB2 SPAG1 PHF19 DOCK2 CA1 EHD4 MTTP PAF1 ACBD6 VAMP4 ARB2A TNPO1 NUP205 ADAMTSL1 IGF2BP2 ZFTRAF1 SH3BGRL3 MAPK9 FAM81B MTBP STC2 GALNT13 STAU2 MEX3D LHX3 LYL1 PIAS4 ZNF276 CCL4 THBS4 PPP1R15A CCR2 ANKRD35 PJA2 CLTB NIPAL4 RNF14 NUDCD2 GIMAP2 DOCK11 CDC42SE2 ARRDC3 PPIL1 RAB27A SACK1E HLA-DOA EMILIN1 SMIM7 RAD50 KIF4A OAF VPS4A PITX1 COTL1 ARRDC2 ASS1 TEKTL1 IL13 DMD TBL1XR1 FSIP1 TAS2R40 MAML2 TMEM147 DDX19B SLC30A4 MSX1 ARMCX1 CEP250 RIPK2 HACD1 DEUP1 FHIT NOX4 AEBP1 MRPL55 VHL SH2D4A SLC35E1 ECT2 FSD1 EHHADH BDP1 CRABP1 AGBL2 ZNF106 PDE4C STARD4 DDX10 KDM4D KMT2A ABLIM3 MACROH2A1 CSGALNACT1 S100A16 EIF1AX HDAC3 THBS3 TOR1AIP2 SPATA45 DIDO1 CYC1 AIF1 UBL5 CCDC81 CTSK ZFP42 FEM1C KIAA0930 UBA1 TENT2 SRP14 RRM2B MFN1 SDHC RPS4X DSCAM COX5A TMEM266 CD46 SCAMP1 R3HDM2 LIX1L HSD17B4 TMEM101 FCRL3 NFATC3 MCPH1 KIF13B FATE1 IRF1 PARL CNOT3 NUTM2D GRPR CCNG1 LAPTM4B POU2F3 UHMK1 UBR5 ZNF426 AP2B1 BATF2 NIP7 MLLT1 MMP28 PCDHB6 CRYGS ELOB CEP57 ZFP1 HTATSF1 TIMD4 SH3BGRL NOVA2 HERC2 EFNA3 TRIOBP PCOLCE MLF1 SHF RALBP1 LDAF1 SLC27A3 TMEM259 RAB22A TNNC2 MRPL13 CCL27 RBM7 DPEP3 CST4 SPIRE2 KIF2A ST8SIA4 SPMIP8 DIABLO C1orf56 PTPRE P2RX2 LPXN RPL26L1 FAM162B SPINK2 RASSF4 DUSP26 RNF44 ASB11 MRPS18C PDGFA ABAT PWWP3B SYDE1 PDE8B ELOVL7 TMEM256 GUCA2B AATF VCPIP1 U2AF2 ZMAT1 TBCK MARCHF6 DMGDH DRP2 TMCO1 DCHS2 PPFIA4 TNIP1 KLK6 ADPGK TMEM71 DIRAS2 EPHX2 STK10 CHRNB2 ART3 LMO4 MLXIPL NGFR VAC14 SSBP4 ERAP1 RSAD1 ZNF536 ADGRG3 RALGAPB GNGT1 CKMT2 ETV7 ZNF182 GALK2 ATG10 BIRC3 CETP NOL9 PPP1R14D SLC50A1 IGFALS TAF1C SLC26A2 ARSK CERK DYNLRB2 PTBP1 SOCS6 TGFB1 PSKH1 ANP32E FASTKD2 PHF20 MNDA RNF114 NUP210L NDUFB9 TDRP AURKC SNAP23 RARS1 VPS13B DOK1 HACD3 PRCC MYOCD SHC1 PPFIBP2 SKIC3 CNTN5 CSPP1 XRCC4 MRPL47 UPK1A MAP2K2 HTN3 DDR1 LDB2 ARL2BP CACNB3 ERICH1 GSPT2 CARF ZFAND1 INTS3 LCP1 MXD3 CRTC2 NAP1L3 YEATS2 ST3GAL1 DHX37 AHCTF1 TOR1AIP1 SSTR2 LMNB2 PRKCSH ZNF623 GRHL2 NCALD SREK1IP1 C1orf52 CYB5B NDUFAF6 CD248 ACTL6A IFI30 DUSP10 COMMD3 MMP10 FHL1 ESRRA SLC52A1 SPATA33 RFPL2 BDH1 SCNM1 EGR1 NAXE KIF18B COX10 FSTL4 NDUFA1 ARHGEF6 SACK1A MYNN MCC CSMD1 ANK3 NDUFS4 DAAM2 RNASEH2A PCSK7 H2AX DCTN4 RFWD3 SPINK4 SLC35A4 ATOSA CDC25C ARHGEF28 TLE2 S100A14 ZNF474 NDN STAU1 TRIM10 ATP6AP2 SERPINB9 ALDOB GALNS TBC1D22A KLHL24 RPS11 ATXN7L2 AFF4 TKFC PAK4 ANKRD27 NNT PFKP KIAA0825 NDRG4 CNTN2 PRUNE1 RAD21 PFDN1 ASXL1 SEMA6A CD33 HMBOX1 TCEAL7 FOXI2 SLC22A5 BNIP3L ZBTB6 KCNK6 CD3E DDX46 ADRB2 VPS9D1 GALC MMP25 KRTAP15-1 MT1G STUM MIER3 ZNF443 ALKBH7 SLC4A1AP SPTBN5 SLC12A6 H2AC14 ZBED3 A4GALT USP13 MRPL17 BAHD1 PPA2 AADAC ZFAT NAV1 JRKL GFOD2 SLIT3 ZNF441 MCAM ZSWIM6 CYB5R3 SMDT1 MAL WFIKKN1 MCF2L2 TMEM255A TNKS CHRAC1 FA2H RGS5 SSB MACROH2A2 BCL9L MAPK8 PTK2 IL10RA AZIN1 MPHOSPH6 UBAP2L VIRMA TDRKH ARIH1 ARHGAP39 TMEM138 TSPAN15 PDE4D FOXD2 RDX USP35 RASAL2 RPL39L COPE ZNF44 MT2A SPTSSB CLDND2 TK2 ZNF558 SLC39A1 MYEF2 WNT8A SMC1A KNG1 HSF1 RTBDN ZNF446 TAS2R5 VPS72 ZFP41 ELF1 RAD51D XPNPEP3 PGLS LTA TBCCD1 PGGT1B NET1 NEU1 TSG101 WDR26 ARMCX2 PARD6A ZIK1 PKDREJ TRIP10 HEYL KIFC2 IER5 TGM5 TCF15 NMUR2 TMEM37 CRHBP PGAP6 DIAPH1 MTUS1 RPL3 TTC1 SMC4 CYTH2 MAST2 YIPF2 PLA2G4A INKA2 ADARB2 PDE1C HMGCS1 GEMIN8 GET3 ERCC8 DUSP19 GCGR KIFC3 SLC6A19 CLIC6 CEMIP BMI1 RAD54B HINT1 ITGAL AAR2 DLL4 PCSK4 HSD11B2 ERF ELK4 CAVIN3 BTNL2 ZC3H11A LARP1 CABP4 GALNT10 BANK1 TTYH3 UVRAG PDCL SYNRG NQO2 CD99L2 FXYD1 LRSAM1 POLR1G TMT1B XPO7 BTBD10 SAMD4B SERTAD4 DCAF17 YIPF5 PCSK1N REG3A GPR176 RP1L1 PANK3 COA6 LAP3 PEX11B MMP1 PGK2 WDR13 MAGED2 SORD BNIP1 ERBIN NLRC5 MFHAS1 NCOA3 HTN1 NKX2-5 CABP7 PHYHIP WDR47 CLTC SNX24 CCL26 SNX27 MECOM NAP1L2 DDX39A MKNK2 NTRK1 DNAJB5 RPRM DPM3 ERG28 METTL18 TMPRSS5 CSTPP1 CD3G CAST CYFIP2 SORCS2 ZNF23 SELPLG CCDC25 CAMK2A SH2D3A SLC23A1 USP51 PKP3 SRP19 VAMP8 ADAM28 STS HSBP1 PPFIA3 SNRPN ALDH9A1 BRD4 STK11 ZNF419 VEGFB HNF1B KIF21B HSD17B8 CLPTM1 SOX8 ELL3 RORA ELL2 AR HAX1 SEMA6D ZNF7 TNFRSF10B C1orf210 GFM2 COMP TNFAIP8 FGF18 HES2 SNX15 PRDM6 H2BC21 CFAP68 CDKAL1 SLC25A37 PTPN1 DLG2 SAP130 LYZ AXL AHRR FCRLA MGAT1 KIF1A CFAP300 HOXD9 CERT1 ZNF507 SKIL GSTO1 OFD1 LAMTOR1 SLC12A2 POU3F4 DCLK1 TAF15 MRPS14 ZNF613 MADCAM1 USB1 GRIA4 NDUFS7 TRIM14 MT1F TRIM29 ITPKB PLAC8L1 FXYD5 KCNK7 PEA15 TRAPPC2 MINDY2 GDA TSGA10IP SYCP3 FHL2 FDFT1 MBTPS1 ARPC1B UTP25 CACNA1H DDX19A GNRHR DAPK3 HAMP NES GJC1 CXXC4 FAM91A1 PTGDR2 CLNS1A POLR3D GRIK4 HSDL2 FTHL17 RAB38 PRKN CFHR4 ARL15 NDFIP1 RHBG MTMR8 FCSK HORMAD1 SAMD12 ZNF606 AGTPBP1 SNTB2 SRCAP OMA1 SSR4 YWHAZ CDH3 SF3B3 DARS2 JMY RAD17 COL24A1 PLPP1 GRIN2C HOXC8 GUCY1A2 LNPEP SLC30A5 ZNF395 MMP15 DUOX1 RAB3A GNB4 NCLN MAFB EP300 KCNK4 NAF1 MECP2 MRPS31 TG ARL14 EEF1D AP3B1 CD74 KARS1 JRK E2F5 VCAN PFDN4 C5orf24 DAB2 SLC7A3 KISS1 ISL1 TM7SF2 ANKRD6 NUP93 BMX MOSPD2 RBBP5 DNAAF11 TTBK2 HOOK2 SOX14 SH3KBP1 KLHL3 EDIL3 TSPAN7 CDK8 RPL11 SELE CETN3 ITLN2 HSD17B2 FZD6 MGST3 COX7C WDR72 GPR83 SMOC2 KMT2E TMPRSS13 HMGB2 TTC9B CTHRC1 DEK PAX5 ZWILCH CSNK1G3 KLK14 UBE3A SLAMF6 FMR1 ZNF430 CHST12 MANBA MTF1 MAP3K11 RANBP17 MAP3K1 EGR3 GBP5 CMC2 ZFR AKR1D1 BTG1 TRIM23 ZFYVE16 PMEL GPHRA DNAH11 KCTD16 WWC3 MGMT CCNH FZR1 LBR MRPL54 TUBB3 CRY2 PCDH19 RANBP10 ZBTB46 S100A1 MCTP1 SYTL4 TSPYL2 PPP2R2A THEM4 PHTF2 TMEM123 PNMA8A MTMR9 HINT2 IQGAP1 TLR6 PPARG PEDS1-UBE2V1 TLE1 NPM1 SFXN1 KSR1 MSH3 MRPL36 DAND5 CAPNS1 CKS1B JOSD1 ATG12 ABHD8 PDP1 PPARGC1B PROM2 CEACAM19 SPPL2B TBC1D31 ENDOV PAIP2 YTHDC1 TYK2 GLI4 CD24 FGD3 COG4 NDUFS2 TMEM135 NACC2 SLC35F2 UBE2H SPATA31E1 ZHX1 IARS2 DLC1 DQX1 MLKL WWOX DPYSL2 PRMT1 ZNF512B PRC1 ARSD ARHGEF4 FAM20B ANXA9 ALAD FEV CPEB4 PBRM1 MTMR7 ARHGAP35 LRCH2 METTL3 RAD1 PMP22 GAPDHS ANKRD11 ARSB RASA1 TNFSF10 SCAMP3 USP11 MCAT CYFIP1 TM6SF2 ZNF195 MTREX ANP32B SLC39A5 TM4SF20 ASAH1 BDH2 BACE1 CMIP THY1 PIP5K1A EDN3 DUSP23 SGTB GPALPP1 YTHDC2 EMB MAF RWDD3 LCE3E PRMT7 ZNF14 ITM2A SLC12A4 RABAC1 FXYD6 COX7A1 BIRC2 PHC3 HOXA7 RBM4B RTL6 SPART CHMP4C MEAK7 PCM1 STK33 KCNQ3 CXorf38 SLC9C2 OPTC PIK3R1 AARS1 LILRA4 MAGEA10 SYT11 IL12RB1 PLCL2 TESMIN CCDC70 IL32 SLC47A1 AKAP8L C6 ZNF551 CDC23 GATD1 PHC2 RAI2 ENOX1 RC3H1 ARHGAP1 SREK1 RNF126 IFI16 SH2D3C ZNF687 MTPAP CPNE1 TFRC GZMM PFKFB1 LONRF1 UBR1 GSTM3 ACOX1 NUTF2 SH3BP1 PCDHB16 MEIS2 SPATA12 IL36RN ASNSD1 TNP1 FAM53C SELENBP1 MID2 CBFB JAML CCDC40 KCNMB3 LHX1 HTR2A PIEZO1 ADH1A RPS14 EVI5L BCKDHA CLEC10A CD163 MINAR1 KRTCAP3 SLC24A1 VPS11 ABCC5 PPP1R1A GLMP FABP1 SLC9A6 CCND1 E2F3 ADD2 NDST1 SIRT6 FANCA KLK11 FCHO2 PIM3 BCAN TNF LMNA CLDN17 IGBP1 CCDC106 ZNF365 CHORDC1 ABCG5 LGALS2 MTDH ARAP3 REPS2 TIMM13 ATF3 XPR1 TRAPPC4 PDCD10 NBN LGALSL ZNF385D RASGRF2 WAS PAPSS1 EIF2B5 SLC25A23 PLCG2 PSMD7 NFAT5 NR3C2 MDH1B MSANTD4 NOB1 NR2F1 PRMT2IP BSG CDT1 ADGRB1 ANXA6 CCDC82 AP4M1 DYRK2 HIKESHI COLGALT1 DUS2 DEFB1 CPNE3 CHST11 ITM2B RFPL1 DCUN1D1 WDR36 AXDND1 CDH8 TRPC6 PARP8 ADGRG5 KIAA0040 BCAS4 NIPA2 MTX3 WDR70 TMEM9 ADCY6 RHOC CD79A DDX28 CA3 S100A10 MARVELD3 MAEL SUZ12 KCNN3 RUBCN VAV1 MNS1 MSH2 CYRIB KRTCAP2 PHF6 ZNF177 PRDM10 CELSR2 GRM5 CDX1 TMEM31 KHDC4 C11orf65 SEC62 GNAO1 PARVB ZNF117 POP1 BCAR1 IQGAP2 CD200 CSRP1 FAT1 KLC3 F12 MSN CXCL12 SMG5 RLN3 PURA ZNF692 CYBC1 OTUD6B ATP6V0E2 SNX2 ZC3HAV1 PCDHB15 ZNF554 KIT PRTFDC1 JTB NLGN4X ASH1L DNAJC6 UGT2B10 ZBTB16 MMP13 NTRK3 FBLN1 KLK4 XAGE3 ANOS1 ZDHHC1 HCN4 ABT1 HNRNPDL NUP153 ZNF491 DENND1C FDX1 HSPBP1 FAM169A CMYA5 CLN8 TNP2 IPO11 SMYD3 POGK ZNF627 TNRC6B RPS23 ETHE1 IBA57 LAMB3 MTM1 C8orf76 DOCK5 CEBPE MRPS28 GPC3 OR8G1 LAMC1 POLD3 ACP5 TPX2 TATDN1 TCERG1 KIF3B MYOM2 NR6A1 OCA2 ATCAY BAZ2A COL4A5 NUP160 PIGM SOX21 ZDHHC2 SAR1B ZNF707 MSI2 TRPM3 GDF2 RBBP8NL YOD1 FDPS CCL22 BAMBI KDELR1 ZNF317 SLC7A6OS PHETA1 LARS1 GANC ERGIC1 C6orf47 ZFYVE19 ABCC12 RCBTB2 TPGS1 DTWD2 AP3D1 MARVELD2 KLHL20 PAWR VPS8 RHOT1 AP1S2 AMBP C8G TMEM63A FGFR4 F8 RUSC1 EML2 RIT1 SLC23A3 PEBP4 ECM1 DDX49 NDUFA6 TOB2 ATP6V0D1 PPP3CA SCG5 MTERF3 PRKAB2 RPS6KA2 FUT5 GYS1 SCYL3 RNF115 TRIM35 PDE7A SERINC5 MC1R HSDL1 SSBP2 RASSF5 EIF1B AP1G1 KCTD9 PICALM DDAH1 ELL APH1A PPP4R3B SLC7A5 WASHC5 ADIG DYNC1LI2 CD2 CHD1 ZNF639 SBSN NAA35 SPTBN2 ZFHX3 UBQLN4 TECTA IDH1 WDR49 NCR3 CREB3L4 ATP1A3 PPP1R15B CLDN7 EPSTI1 PINX1 PNPLA4 CRYAA TSLIG3B MRPL49 DERL1 CXCL14 RHOBTB3 UFC1 SOX11 GPM6A B4GALT5 PRKACA SNAI3 RAB8B PURB TRPT1 MRE11 ACP6 HGFAC XKR6 PPP1R14C TNPO2 THAP11 TUSC3 EML3 GPR155 PTDSS1 REEP2 OAZ1 LGALS9B RPGR RAB24 SPOCK1 AVPR2 USP9X CTRL INSR TAF2 ZNF250 NDRG1 KIAA0513 SQSTM1 EFEMP2 KITLG S100A11 PRRG2 HMGCR SHOX2 ZFPM1 ADGRG1 PDLIM4 ZNF782 DPH6 ITGA2 ROR2 SRGAP2 TMEM62 NAP1L4 WDR62 ADH1B CIMAP1D GPRASP1 SULT1C3 GEMIN7 PIGR TRIM22 C1orf54 FBP2 IRF2BP1 RALY SUCLA2 MON1B FBXO16 PAM SGSH MED19 TRPS1 ADAR SNAPC2 IFNL1 ZNRF1 TREML1 ALDH3A1 C5orf15 TAFA3 ANKRD16 CD3D CRABP2 ABCB5 SIGLEC11 BMP4 SLF1 MTSS1 CACNB2 TSPAN17 CPSF1 HERC6 MTHFSD MATR3 PAIP1 TCF19 TIMM8B GJA8 LYPD6 BCORL1 MCM10 GNPDA1 ZBTB4 PARD3 FNDC3A MCCC2 TRIB1 SHARPIN SRPX BASP1 SNAI1 TTLL1 BKGD IKZF2 IDI1 CHD1L FBXO32 RPL13A MAT2B LMAN1L VEGFD SERPINI2 DNMT3B SACM1L CA7 SLC30A10 KLKB1 ARHGAP30 BCL9 MT1H F2R RPS9 CYP2A13 SAP30L SH3TC2 HCFC1 GLG1 TBCA CALML5 NFE2 RIOK2 GAL3ST1 KATNB1 CFAP184 AMELY ERO1B ACAP2 FAM174A BOP1 GNL3L GABPB2 CHAC1 BMP8B IL6ST TCEAL4 TNFRSF13B MUC5B CTNNA1 ARMCX5 GATA4 COMMD10 MRPL33 CES2 GCG PAK1 APOA2 HLA-DRB1 CAMLG ABCG4 RAI14 ATP5MG PHF20L1 SQLE NAALADL2 FIZ1 GTPBP3 LRCH1 ATP1B2 KMT5B ADGRL1 RPL13 CPLANE1 SERAC1 PCK1 BCAM GSC BPY2 ATP6V0B RPUSD2 LGR4 RILP SLC39A13 NRXN2 TMOD2 C1orf21 GRM4 OXR1 CLDN8 UBE2D1 CILP TBCE AMHR2 DHFR STRN4 FANCB SLC19A2 DOCK1 HSPA8 UCP3 CNN1 TERF2 RPS16 TOE1 NRG2 USP10 PPP2R1B ATP5PB SIL1 SF3A2 TOP1MT OPTN LSM4 FBXL8 RIC3 COMMD5 CALB2 FPR2 UGCG OR7D2 DBNDD1 DOK2 GPANK1 GAN INTS8 APOF CCDC61 GSDMC FNBP1 POLK EFNA4 NSMCE2 CRYBB3 SLC7A13 GOLPH3L ONECUT1 PRKCI GLUD2 CHMP7 WDR59 LTC4S RPL7 PROCR EFCAB6 FTL UQCRFS1 LSR ARNT NCOA6 ZC3H13 INTS5 PAX6 GMEB2 MTMR11 LYSMD1 GET1 LCE1C KIF3A ATP6V1C1 DNAH9 FOXL2 POLRMT PCDHB5 JMJD4 R3HDM4 DRC4 COL4A6 SETDB1 ATOH1 SOAT1 CEACAM4 EVX1 NFAM1 MCTP2 ADORA3 OXER1 TNFSF4 EFEMP1 MMGT1 DLX3 UQCRQ CNOT1 TCTA ERAP2 PTS SPRED1 MYLIP SMPD3 PMFBP1 TAF9 DPP4 PRAM1 GNMT LDHD GARIN3 ARHGAP26 RACGAP1 ABCA7 EPHX1 MBOAT1 ZNF207 HACL2 FH PAM16 ZNF273 FAM114A2 GALE NCSTN RBMX HEXB RTF1 SLFN11 RNF26 ATP2B4 EPHA4 NOL7 CHTOP PLAAT2 ZNF671 MUC17 GSK3A NDUFA3 RNF5 MBNL3 ADGRD1 NPEPL1 IPO9
